Paper: PMC6029426
Gene lists read by software from the paper's tables and supplementary files (Rummagene). Names were converted to human gene symbols, whatever the organism studied; row order is not kept.

Column: 12885_2018_4629_MOESM1_ESM.xlsx-Munka1-Additional_file_1_Information_about_the_studied_SNPs
Caption: gene family were found to be associated with cardiotoxicity in more than two studies (ABCB**1**)  Information about the studied SNPs. Information on the selected SNPs is shown in an additional table file in more detail (gene, SNP ID, chromosome, position, function, alleles and minor allele frequencies). (XLSX 14 kb)
Genes (18): ABCB1 ABCC1 ABCC2 ABCG2 AKR1A1 AKR1C3 BCL2 CEP72 CYP3A4 CYP3A5 GSTP1 MTHFR NQO1 NQO2 SLC22A17 SLC22A6 SLC22A8 SLC28A3
